Paper: PMC12305010
Source: Rummagene, which extracts columns of genes from supplementary tables. Genes are given as human symbols even where the study used another organism, and not in the table's order.

Column: pnas.2503342122.sd01.xlsx-Quantitative_proteomic_data-Unnamed_1
Genes (2400): AAK1 AARS1 AASDHPPT AASS ABAT ABCB6 ABCD3 ABCE1 ABCF1 ABCF3 ABHD10 ABHD16A ABI2 ABRACL ACAA2 ACACA ACAD8 ACAD9 ACADM ACADSB ACADVL ACAT1 ACAT2 ACBD3 ACIN1 ACLY ACO1 ACO2 ACOT13 ACOT7 ACOX1 ACP1 ACP2 ACSL1 ACSL3 ACSL4 ACSS2 ACTG1 ACTL6A ACTL6B ACTN1 ACTN4 ACTR10 ACTR1A ACTR1B ACTR2 ACTR3 ACYP1 ADAR ADD1 ADD2 ADD3 ADGRG1 ADH5 ADK ADNP ADRM1 ADSL AEBP1 AFDN AFG3L2 AFP AGAP1 AGAP3 AGFG1 AGK AGL AGO1 AGO2 AGPAT4 AGPS AGRN AHCY AHCYL1 AHCYL2 AHNAK AHSA1 AIDA AIFM1 AIMP1 AIMP2 AIP AK1 AK2 AK3 AKAP12 AKAP8L AKR1A1 AKR1B1 AKR1C1 AKR1C2 AKR7A2 AKT1 AKT3 ALAD ALB ALDH16A1 ALDH18A1 ALDH1A1 ALDH1B1 ALDH2 ALDH3A2 ALDH5A1 ALDH6A1 ALDH7A1 ALDH9A1 ALDOA ALDOC ALKBH5 ALYREF AMPD2 AMPH ANK2 ANK3 ANKFY1 ANKRD17 ANP32A ANP32B ANP32E ANXA1 ANXA2 ANXA4 ANXA5 ANXA6 ANXA7 AP1B1 AP1G1 AP1M1 AP2A1 AP2A2 AP2B1 AP2M1 AP2S1 AP3B1 AP3S1 APEH APEX1 API5 APMAP APOA1 APOE APP APPL1 APRT ARCN1 ARF1 ARF4 ARF5 ARFGAP3 ARFGEF2 ARFIP2 ARHGAP1 ARHGAP35 ARHGDIA ARHGEF2 ARHGEF7 ARID1A ARIH1 ARL1 ARL2 ARL3 ARL6IP5 ARL8A ARL8B ARMC1 ARMC6 ARPC1A ARPC2 ARPC3 ARPC5 ARPC5L ARSA ARVCF ASAH1 ASMTL ASRGL1 ASS1 ATAD3A ATAT1 ATIC ATOX1 ATP1A1 ATP1A3 ATP1B1 ATP1B3 ATP2A2 ATP2B4 ATP2C1 ATP5F1A ATP5F1B ATP5F1C ATP5F1D ATP5IF1 ATP5ME ATP5MG ATP5MK ATP5PB ATP5PD ATP5PF ATP5PO ATP6AP1 ATP6V0A1 ATP6V0D1 ATP6V1A ATP6V1B2 ATP6V1C1 ATP6V1D ATP6V1E1 ATP6V1F ATP6V1G1 ATP6V1H ATXN10 ATXN2 ATXN2L B3GAT3 BAG6 BAIAP2 BANF1 BASP1 BAX BAZ1B BCAP31 BCAS2 BCAT1 BCAT2 BCCIP BCKDHA BCLAF1 BCR BDH2 BET1 BKGD BLMH BLVRA BLVRB BPGM BPNT1 BPTF BRCC3 BRIX1 BRK1 BSCL2 BSG BTBD17 BTF3 BTF3L4 BUB3 BYSL BZW1 BZW2 C12orf57 C1QBP CA2 CAB39 CACYBP CAD CADM4 CADPS CALB1 CALB2 CALD1 CALML5 CALR CALU CAMK2B CAMK2D CAMKV CAND1 CANX CAP1 CAP2 CAPN1 CAPN2 CAPNS1 CAPRIN1 CAPZA1 CAPZA2 CAPZB CARHSP1 CARM1 CARS1 CASK CASP3 CAST CAT CBR1 CBX1 CBX3 CBX5 CCAR1 CCAR2 CCDC47 CCDC6 CCDC88A CCS CCT2 CCT3 CCT4 CCT5 CCT6A CCT7 CCT8 CD200 CD2BP2 CD63 CD81 CDC34 CDC37 CDC42 CDC42BPB CDC5L CDC73 CDH2 CDK1 CDK11B CDK4 CDK5 CDK5RAP3 CDO1 CDV3 CELF1 CELF2 CENPV CEP170 CEP41 CETN2 CFAP20 CFAP36 CFL1 CFL2 CHAMP1 CHCHD3 CHCHD6 CHD2 CHD4 CHERP CHKB CHMP2B CHMP4A CHMP4B CHMP5 CHMP6 CHN1 CHORDC1 CHTOP CIAO2A CIAPIN1 CIRBP CISD1 CISD2 CKAP4 CKAP5 CKB CLASP1 CLASP2 CLIC1 CLIC4 CLIP2 CLTA CLTB CLTC CLU CMAS CMBL CMIP CMPK1 CNBP CNDP2 CNN2 CNN3 CNOT1 CNOT12 CNP CNPY2 CNPY3 CNPY4 CNTFR COASY COG6 COL18A1 COL1A1 COL1A2 COL26A1 COL2A1 COL3A1 COL4A1 COL4A2 COL6A1 COL6A2 COL6A3 COLGALT1 COMMD2 COMMD9 COPA COPB1 COPB2 COPE COPG1 COPG2 COPS2 COPS3 COPS4 COPS5 COPS6 COPS7A COPS7B COPS8 COPZ1 CORO1A CORO1B CORO1C CORO2B COTL1 COX4I1 COX5A COX5B COX6B1 COX6C COX7C COXFA4 CPD CPE CPNE1 CPNE2 CPNE3 CPSF1 CPSF2 CPSF3 CPSF6 CPSF7 CPT1A CPT2 CPXM1 CRABP1 CRABP2 CRAT CRIP2 CRISPLD1 CRK CRKL CRMP1 CRNKL1 CROCC CRTAP CRYAB CRYL1 CRYM CRYZ CS CSDE1 CSE1L CSK CSNK1A1 CSNK1D CSNK2A1 CSNK2A2 CSNK2B CSRP2 CSTB CSTF1 CSTF3 CTBP1 CTBP2 CTNNA1 CTNNA2 CTNNB1 CTNNBL1 CTNND1 CTNND2 CTPS1 CTPS2 CTR9 CTSB CTSC CTSD CTTN CTTNBP2NL CUL1 CUL2 CUL3 CUL4B CUL5 CUTA CWC15 CXADR CYB5A CYB5B CYB5R3 CYC1 CYCS CYFIP2 CYRIB CZIB DAD1 DAP3 DARS1 DAZAP1 DBI DBN1 DBNL DBT DCAF7 DCAKD DCC DCD DCK DCLK1 DCLK2 DCP1A DCPH1 DCPS DCTN1 DCTN2 DCTN3 DCTN6 DCTPP1 DCX DCXR DDAH1 DDAH2 DDB1 DDOST DDR1 DDRGK1 DDT DDX1 DDX17 DDX18 DDX21 DDX23 DDX39A DDX39B DDX3X DDX42 DDX46 DDX47 DDX5 DDX6 DECR1 DEK DERA DFFA DHCR24 DHCR7 DHRS11 DHRS7 DHTKD1 DHX15 DHX30 DHX57 DHX9 DIABLO DIPK2A DIS3 DIS3L2 DKC1 DLAT DLD DLG1 DLGAP4 DLST DMAP1 DNAJA1 DNAJA2 DNAJB1 DNAJB11 DNAJB2 DNAJC11 DNAJC7 DNAJC9 DNM1 DNM1L DNM2 DNM3 DNMT1 DNMT3A DNPEP DNPH1 DOCK7 DPF2 DPH5 DPM1 DPP3 DPP4 DPP7 DPY30 DPYSL2 DPYSL3 DPYSL4 DPYSL5 DRG1 DRG2 DSC2 DST DSTN DTD1 DTX3 DTYMK DUT DYNC1H1 DYNC1I2 DYNC1LI1 DYNC1LI2 DYNLRB1 DYNLT1 DYRK1A ECH1 ECHS1 ECI1 ECI2 EDC4 EDF1 EEA1 EEF1A1 EEF1A2 EEF1B2 EEF1D EEF1G EEF2 EFHD2 EFNB1 EFTUD2 EHD1 EIF1AX EIF2A EIF2AK2 EIF2B1 EIF2B3 EIF2B4 EIF2B5 EIF2S1 EIF2S2 EIF3A EIF3B EIF3D EIF3E EIF3F EIF3G EIF3H EIF3I EIF3J EIF3K EIF3L EIF3M EIF4A1 EIF4A2 EIF4A3 EIF4B EIF4E EIF4G1 EIF4G2 EIF4H EIF5 EIF5A EIF5B EIF6 EIPR1 ELAVL1 ELAVL2 ELAVL4 ELOB ELOC ELP1 ELP2 ELP3 EMC1 EMD EMG1 EMILIN1 EML1 EML4 ENAH ENO1 ENO2 ENOPH1 ENSA ENY2 EPB41 EPB41L1 EPB41L2 EPB41L3 EPB41L5 EPHB2 EPHX1 EPHX2 EPM2AIP1 EPN1 EPRS1 EPS15L1 ERC1 ERGIC1 ERH ERLIN2 ERO1A ERP29 ERP44 ESD ESYT1 ETF1 ETFA ETFB ETHE1 EWSR1 EXOC1 EXOC3 EXOC5 EXOC7 EXOSC3 EXOSC8 EZR FABP1 FABP3 FABP5 FABP7 FADS2 FAF2 FAHD1 FAHD2A FAM114A2 FAM120A FAM162A FAM169A FARP1 FARSA FARSB FASN FAU FBL FBLL1 FBLN1 FBN2 FBXO2 FDFT1 FDPS FDXR FEN1 FERMT2 FGFBP3 FGFR1 FH FHL1 FIBP FIP1L1 FIS1 FKBP10 FKBP1A FKBP2 FKBP3 FKBP4 FKBP5 FKBP8 FLII FLNA FLNB FLNC FLOT1 FLOT2 FMR1 FN1 FN3K FN3KRP FNBP1L FNDC3A FOXK1 FREM2 FSCN1 FSD1 FSD1L FTH1 FTL FUBP1 FUBP3 FUS FXR1 FXR2 G3BP1 G3BP2 G6PD GAA GAB1 GABARAPL2 GALE GALK1 GALNT2 GALT GAN GANAB GAP43 GAPDH GAPVD1 GAR1 GARS1 GART GATAD2B GATD1 GATD3 GBA1 GBE1 GBF1 GCA GCDH GCLC GCN1 GDAP1 GDI1 GDI2 GDPD1 GET3 GFPT1 GFUS GGH GIGYF2 GIT1 GLB1 GLDC GLG1 GLIPR2 GLO1 GLOD4 GLRX3 GLRX5 GLTP GLUD1 GLUL GLYR1 GMDS GMPPA GMPPB GMPR2 GMPS GNA11 GNA13 GNAI1 GNAI2 GNAI3 GNAO1 GNAQ GNAS GNB1 GNB2 GNB4 GNG2 GNG4 GNL1 GNPDA1 GNS GOLGA2 GOLGA3 GOLGB1 GORASP2 GOT1 GOT2 GPC2 GPC4 GPD2 GPHN GPI GPM6A GPS1 GPSM1 GPX1 GPX4 GRB2 GRHPR GRPEL1 GRSF1 GSK3A GSK3B GSN GSPT1 GSR GSS GSTA4 GSTK1 GSTM2 GSTM3 GSTO1 GSTP1 GTF2F2 GTF2I GTF3C4 GTPBP1 GTPBP4 GUK1 GYS1 H1-0 H1-10 H1-2 H1-3 H1-4 H1-5 H2AC21 H2AC6 H2AX H2BC17 H3-7 H4C1 HACD3 HADH HADHA HADHB HAGH HAT1 HCFC1 HDAC2 HDAC6 HDDC2 HDGF HDHD2 HDHD5 HDLBP HEBP1 HEBP2 HEXA HEXB HGS HIBADH HIBCH HINT1 HINT2 HIP1 HK1 HK2 HM13 HMGA1 HMGA2 HMGB1 HMGB2 HMGB3 HMGCS1 HMGN1 HMGN2 HMGN4 HNRNPA0 HNRNPA1 HNRNPA2B1 HNRNPA3 HNRNPAB HNRNPC HNRNPD HNRNPDL HNRNPF HNRNPH1 HNRNPH2 HNRNPH3 HNRNPK HNRNPL HNRNPLL HNRNPM HNRNPR HNRNPU HNRNPUL1 HOOK3 HP1BP3 HPRT1 HPX HS2ST1 HSD17B10 HSD17B11 HSD17B12 HSD17B4 HSD17B8 HSDL1 HSDL2 HSP90AA1 HSP90AB1 HSP90B1 HSPA13 HSPA1B HSPA4 HSPA4L HSPA5 HSPA8 HSPA9 HSPB1 HSPBP1 HSPD1 HSPE1 HSPE1-MOB4 HSPG2 HSPH1 HTATSF1 HTRA1 HUWE1 HYOU1 IARS1 IARS2 IDH1 IDH2 IDH3A IDI1 IFT27 IGF2BP1 IGF2BP2 IGF2BP3 IGF2R IGFBP2 IGFBP5 IGSF3 IKBIP ILF2 ILF3 ILK ILKAP IMMT IMPA1 IMPDH2 INA INPPL1 IPO4 IPO5 IPO7 IPO9 IQGAP1 IQGAP2 IRF2BP1 IRF2BP2 IRF2BPL IRGQ ISOC1 ISOC2 IST1 ISYNA1 ITGAV ITGB1 ITGB6 ITPA ITSN1 IVD IWS1 JPT1 JPT2 KARS1 KATNAL2 KBTBD11 KCTD12 KDM1A KDM3B KHDRBS1 KHSRP KIF1A KIF21A KIF21B KIF2A KIF5A KIF5B KIF5C KLC1 KLC2 KLC4 KPNA1 KPNA2 KPNA4 KPNB1 KRAS KSR1 KTN1 KYAT1 KYAT3 L1CAM LACTB2 LAMA5 LAMB1 LAMC1 LAMP1 LAMP2 LAMTOR1 LAMTOR2 LAMTOR3 LAMTOR5 LANCL1 LAP3 LARP1 LARS1 LASP1 LBR LDAH LDB1 LDHA LDHB LETM1 LGALS1 LGALS3 LGALS3BP LGALSL LIG1 LIG3 LIMD2 LIMS1 LIN28A LIN28B LIN7A LIN7C LIPT2 LLGL1 LMAN1 LMAN2 LMAN2L LMNA LMNB1 LMNB2 LNPK LONP1 LPCAT1 LRP1 LRPAP1 LRPPRC LRRC40 LRRC47 LRRC57 LRRC59 LRSAM1 LSAMP LSM1 LSM12 LSM14A LSM14B LSM2 LSM3 LSM4 LSM5 LSM6 LSS LTA4H LTBP1 LUC7L LUC7L2 LUC7L3 LYPLA2 LYPLAL1 LZIC LZTFL1 MACF1 MACROD1 MACROH2A1 MACROH2A2 MAD1L1 MAGED2 MAGOHB MANF MAP1A MAP1B MAP1LC3A MAP1LC3B MAP1S MAP2 MAP2K1 MAP2K2 MAP2K4 MAP2K6 MAP4 MAP4K4 MAP6 MAP7D1 MAPK1 MAPK10 MAPK15 MAPK3 MAPK8IP3 MAPRE1 MAPRE3 MAPT MARCKS MARCKSL1 MARK2 MARS1 MAT2A MAT2B MATR3 MBD3 MCM2 MCM3 MCM4 MCM5 MCM6 MCM7 MCMBP MDC1 MDH1 MDH2 MDK ME2 MEAK7 MECP2 MEPCE MESD MEST METAP1 METTL3 MEX3A MFAP2 MFGE8 MGST1 MIF MIX23 MKRN2 MLEC MLLT11 MMRN1 MMS19 MMUT MOGS MPC2 MPDU1 MPI MPST MRPL12 MRPL15 MRPL16 MRPL18 MRPL19 MRPL49 MRPS22 MRPS23 MRPS9 MRTO4 MSH2 MSH6 MSI1 MSI2 MSMO1 MSN MT-ATP6 MT-ATP8 MT-CO2 MT-CYB MTA1 MTA2 MTAP MTCH2 MTHFD1 MTPN MTREX MTX2 MVD MYEF2 MYG1 MYH10 MYH9 MYL1 MYL12A MYL6 MYLK MYO18A MYO1B MYO5A MYO6 NAA10 NAA15 NACA NAE1 NAGA NAGK NAMPT NANS NAP1L1 NAP1L4 NAPA NAPB NAPG NARS1 NASP NAT10 NAXE NBAS NBEA NCALD NCAM1 NCAN NCBP1 NCKAP1 NCLN NCSTN NDRG4 NDUFA10 NDUFA12 NDUFA13 NDUFA2 NDUFA5 NDUFA6 NDUFA7 NDUFA8 NDUFA9 NDUFAB1 NDUFB1 NDUFB10 NDUFB3 NDUFB4 NDUFB9 NDUFS1 NDUFS2 NDUFS3 NDUFS4 NDUFS5 NDUFS6 NDUFS7 NDUFS8 NDUFV1 NDUFV2 NECAB2 NEDD4L NEFM NELFA NELFB NEO1 NES NFS1 NFYC NGLY1 NHERF1 NHLRC2 NHP2 NIF3L1 NIPSNAP1 NIPSNAP2 NIT1 NIT2 NLGN3 NLN NME1 NME1-NME2 NME4 NMT1 NNT NOL9 NOMO3 NONO NOP10 NOP2 NOP56 NOP58 NOVA2 NPC1 NPC2 NPEPPS NPM1 NPM3 NPTN NQO1 NR2F2 NRBP1 NRCAM NRF1 NSDHL NSF NSFL1C NSUN2 NT5C2 NT5DC2 NTMT1 NTPCR NUBP2 NUCB1 NUCB2 NUCKS1 NUCLEOLIN NUDC NUDCD1 NUDCD2 NUDT1 NUDT16L1 NUDT2 NUDT21 NUDT3 NUDT4 NUDT5 NUFIP2 NUMA1 NUP107 NUP133 NUP153 NUP155 NUP160 NUP205 NUP210 NUP214 NUP43 NUP50 NUP54 NUP62 NUP88 NUP93 NUP98 NUTF2 NXF1 NXN OARD1 OAT OCIAD1 OGA OGDH OGFR OGT OLA1 OPA1 ORMDL1 OSBP OSBPL9 OSTC OTUB1 OXCT1 OXSR1 P3H1 P4HA1 P4HB PA2G4 PABPC1 PABPC4 PABPN1 PACS1 PACSIN2 PAFAH1B1 PAFAH1B2 PAFAH1B3 PAICS PAIP1 PAK1 PAK2 PAK3 PALLD PALM PANK4 PAPSS1 PARK7 PARP1 PBDC1 PBRM1 PBX1 PBXIP1 PC PCBP1 PCBP2 PCBP3 PCCA PCMT1 PCNA PCNP PCYOX1 PDAP1 PDCD10 PDCD5 PDCD6 PDCD6IP PDE12 PDE4DIP PDHA1 PDHB PDHX PDIA3 PDIA4 PDIA5 PDIA6 PDLIM5 PDLIM7 PDP1 PDPR PDS5B PDXDC1 PDXK PDXP PEA15 PEBP1 PELO PELP1 PEPD PEX14 PEX19 PFAS PFDN1 PFDN2 PFDN5 PFDN6 PFKL PFKM PFKP PFN1 PFN2 PGAM1 PGAM5 PGD PGK1 PGLS PGM1 PGM2 PGM2L1 PGM3 PGRMC1 PGRMC2 PHB2 PHC2 PHF14 PHF20L1 PHF5A PHF6 PHGDH PHIP PHPT1 PHYHIPL PICALM PIGS PIN1 PIN4 PIP5K1C PITHD1 PITPNA PITPNB PITPNM1 PKM PLAA PLBD2 PLCD1 PLCG1 PLCH1 PLD3 PLEC PLIN3 PLOD1 PLPBP PLRG1 PLS3 PLXNB2 PML PMPCA PMPCB PMVK PNKP PNN PNP PNPT1 PODXL POFUT2 POGLUT1 POGLUT3 POGZ POLDIP3 POLR2A POLR2B POLR2C POLR2E POLR2H POLR2M PON2 POR POU5F1 PPA1 PPA2 PPAT PPCS PPIA PPIB PPIG PPIH PPIL1 PPIL4 PPM1A PPM1B PPME1 PPP1CA PPP1CB PPP1CC PPP1R12A PPP1R7 PPP2R1A PPP2R2A PPP2R5D PPP3CA PPP4R2 PPP4R3A PPP5C PPP6C PPT1 PQBP1 PRCP PRDX1 PRDX2 PRDX3 PRDX4 PRDX5 PRDX6 PREB PREP PRKAA1 PRKACA PRKACB PRKAG1 PRKAR2A PRKAR2B PRKCSH PRKDC PRKRA PRMT1 PRMT5 PRPF19 PRPF3 PRPF31 PRPF4 PRPF40A PRPF6 PRPF8 PRPS1 PRPS2 PRPSAP1 PRPSAP2 PRR36 PRRC1 PRRC2C PRXL2A PSAP PSAT1 PSIP1 PSMA1 PSMA3 PSMA4 PSMA5 PSMA6 PSMA7 PSMB1 PSMB2 PSMB3 PSMB4 PSMB5 PSMB6 PSMB7 PSMC1 PSMC2 PSMC3 PSMC4 PSMC5 PSMC6 PSMD1 PSMD10 PSMD11 PSMD12 PSMD13 PSMD14 PSMD2 PSMD3 PSMD4 PSMD5 PSMD6 PSMD7 PSMD8 PSMD9 PSME1 PSME2 PSMF1 PSPC1 PSPH PTBP1 PTBP2 PTBP3 PTGES3 PTGES3L-AARSD1 PTGR1 PTK2 PTK7 PTMA PTMS PTPA PTPN1 PTPN11 PTPN23 PTPRF PTRHD1 PUDP PUF60 PUM1 PURB PWP1 PXDN PYCR1 PYCR2 PYCR3 PYGB PYGL QARS1 QDPR QKI QPRT QTRT1 RAB10 RAB13 RAB14 RAB18 RAB1A RAB1B RAB21 RAB2A RAB35 RAB3A RAB3D RAB3GAP1 RAB5A RAB5B RAB5C RAB7A RAB8B RABEP1 RABGAP1 RABGGTA RABL6 RAC1 RAC3 RACK1 RAD21 RAD23B RAE1 RAF1 RAI14 RALA RALY RAN RANBP1 RANBP2 RANBP3 RANGAP1 RAP1A RAP1GDS1 RARS1 RAVER1 RBBP4 RBBP5 RBM10 RBM12 RBM12B RBM14 RBM15 RBM22 RBM25 RBM26 RBM39 RBM4 RBM42 RBM8A RBMX RBP1 RBSN RCC1 RCC1L RCC2 RCN1 RCN2 RCOR2 RDH11 RDX RECQL REEP5 RELA RER1 RFC1 RFC2 RFC3 RFC4 RHEB RHOA RHOB RHOT1 RIC8A RIDA RMDN3 RNF2 RNF214 RNH1 RNMT RNPEP RNPS1 RO60 ROCK2 RPA1 RPA2 RPA3 RPL10 RPL10A RPL11 RPL12 RPL13 RPL13A RPL14 RPL15 RPL17 RPL18 RPL18A RPL19 RPL21 RPL22 RPL23 RPL23A RPL24 RPL26 RPL27 RPL27A RPL28 RPL29 RPL3 RPL30 RPL31 RPL32 RPL34 RPL35 RPL35A RPL36 RPL37A RPL38 RPL4 RPL5 RPL6 RPL7 RPL7A RPL8 RPL9 RPLP0 RPLP1 RPLP2 RPN1 RPN2 RPRD1A RPRD1B RPS11 RPS12 RPS13 RPS14 RPS15 RPS15A RPS16 RPS17 RPS18 RPS19 RPS2 RPS20 RPS21 RPS23 RPS24 RPS25 RPS27A RPS28 RPS29 RPS3 RPS3A RPS4X RPS4Y1 RPS5 RPS6 RPS6KA1 RPS7 RPS8 RPS9 RPSA RRAS2 RRBP1 RRM1 RRP8 RRP9 RSL1D1 RSU1 RTCA RTCB RTF1 RTL8C RTN1 RTN3 RTN4 RTRAF RUFY1 RUFY3 RUVBL1 RUVBL2 S100A10 S100A11 S100A13 S100A8 S100A9 SACM1L SAE1 SAFB SALL2 SAMM50 SAP18 SAP30 SAR1A SARM1 SARNP SARS1 SARS2 SART1 SART3 SAT2 SBDS SCAF1 SCAF8 SCAMP1 SCAMP3 SCARB2 SCCPDH SCFD1 SCOC SCP2 SCRIB SCRN1 SDCBP SDF2L1 SDHA SDHB SDR39U1 SEC11A SEC13 SEC16A SEC22B SEC23A SEC23B SEC23IP SEC24B SEC24C SEC31A SEC61A1 SEC61B SEC63 SEH1L SELENBP1 SELENOH SENP3 SEPHS1 SEPTIN11 SEPTIN2 SEPTIN3 SEPTIN6 SEPTIN7 SEPTIN9 SERBP1 SERPINB6 SERPINB9 SERPINH1 SET SF1 SF3A1 SF3A2 SF3A3 SF3B1 SF3B2 SF3B3 SF3B4 SF3B5 SF3B6 SFN SFPQ SFT2D3 SFXN1 SFXN3 SGPL1 SGSH SGTA SH3BGRL SH3BGRL3 SH3GL1 SH3GLB1 SH3GLB2 SH3PXD2B SHMT2 SHPK SHTN1 SIGMAR1 SIN3A SKIC2 SKIC3 SKIC8 SKP1 SLC25A1 SLC25A11 SLC25A12 SLC25A13 SLC25A22 SLC25A24 SLC25A3 SLC25A4 SLC25A5 SLC25A6 SLC2A1 SLC3A2 SLIRP SLIT2 SLK SLTM SMAD2 SMAP1 SMARCA1 SMARCA4 SMARCA5 SMARCC1 SMARCC2 SMARCD1 SMARCE1 SMC1A SMC3 SMC4 SMCHD1 SMNDC1 SMPD4 SMS SMU1 SNAP25 SNAP29 SNAP91 SNAPIN SNCA SND1 SNF8 SNRNP200 SNRNP40 SNRNP70 SNRPA SNRPA1 SNRPB2 SNRPC SNRPD1 SNRPD2 SNRPD3 SNRPE SNRPF SNRPN SNU13 SNW1 SNX12 SNX2 SNX27 SNX3 SNX4 SNX5 SNX6 SOD1 SOD2 SON SORD SPAG9 SPARC SPCS2 SPOCK1 SPTAN1 SPTBN1 SPTBN2 SRC SRGAP2 SRI SRM SRP14 SRP54 SRP68 SRP72 SRP9 SRPRA SRPRB SRR SRRM1 SRRM2 SRRT SRSF1 SRSF10 SRSF11 SRSF2 SRSF3 SRSF4 SRSF5 SRSF7 SRSF9 SSB SSBP1 SSR1 SSR4 SSRP1 STAM STAT1 STAT3 STAU1 STIP1 STK24 STK26 STK4 STMN1 STMN2 STOML2 STRAP STRBP STRN STRN3 STT3A STT3B STX12 STX7 STXBP1 STXBP3 SUB1 SUCLA2 SUCLG1 SUCLG2 SUGP2 SUGT1 SUMF2 SUMO2 SUN1 SUN2 SUPT16H SUPT5H SUPT6H SURF4 SYNCRIP SYNE2 SYT1 TACO1 TAF15 TAF7 TAGLN TAGLN2 TAGLN3 TALDO1 TAMM41 TAOK1 TARDBP TARS1 TBC1D13 TBCA TBCB TBCD TBCE TBL2 TBPL1 TCEA1 TCERG1 TCOF1 TCP1 TECR TERF2IP TF TFAM TFG TFRC THBS1 THOC2 THOC5 THOC6 THOP1 THRAP3 THUMPD1 THYN1 TIA1 TIMM10 TIMM13 TIMM8A TIMM9 TIPRL TJP1 TKFC TKT TLE3 TLN1 TM9SF2 TM9SF3 TM9SF4 TMED1 TMED10 TMED2 TMED4 TMED5 TMED9 TMEM109 TMEM231 TMEM245 TMEM258 TMEM263 TMEM33 TMEM43 TMEM65 TMEM70 TMEM87A TMEM97 TMOD3 TMPO TMSB10 TMSB4X TMT1A TMX1 TNC TNPO1 TNPO3 TOLLIP TOMM22 TOMM40 TOMM5 TOMM70 TOP1 TOP2A TOP2B TOR1AIP1 TP53BP1 TPBG TPD52 TPD52L2 TPI1 TPM1 TPM2 TPM3 TPM4 TPP1 TPP2 TPPP3 TPR TPRKB TPT1 TRA2A TRA2B TRAP1 TRAPPC2L TRAPPC5 TRIM2 TRIM24 TRIM28 TRIM33 TRIO TRMT10C TRMT112 TRNT1 TSC22D1 TSFM TSG101 TSLIG3B TSN TSNAX TSTD1 TTC1 TTC38 TTC5 TTC9C TTLL12 TTN TUBA1B TUBA1C TUBB TUBB2B TUBB3 TUBB4A TUBB4B TUBB8 TUFM TUSC3 TWF1 TWF2 TXN TXNDC12 TXNDC17 TXNDC5 TXNDC9 TXNL1 TXNL4A TXNRD1 TYMS U2AF1 U2AF2 U2SURP UBA1 UBA2 UBA3 UBA6 UBAP2L UBE2I UBE2K UBE2L3 UBE2M UBE2N UBE2O UBE2V1 UBE2V2 UBFD1 UBL5 UBLCP1 UBQLN1 UBQLN2 UBQLN4 UBTF UBXN1 UBXN7 UCHL1 UCHL3 UCHL5 UFD1 UFL1 UGDH UGGT1 UGP2 UMPS UNC119B UNC45A UNK UPF1 UQCR10 UQCRB UQCRC1 UQCRC2 UQCRQ UROD USO1 USP10 USP11 USP14 USP24 USP39 USP4 USP47 USP5 USP7 USP9X UTS2 VAC14 VAMP5 VANGL2 VAPA VAPB VARS1 VAT1 VAT1L VBP1 VCAN VCL VCP VCPIP1 VDAC1 VDAC2 VDAC3 VIM VPS25 VPS26A VPS26B VPS28 VPS29 VPS33B VPS35 VPS36 VPS45 VPS4A VPS4B VRK1 VTA1 VTN VWA5A WARS1 WASF3 WBP11 WBP2 WDFY1 WDR1 WDR12 WDR18 WDR37 WDR45B WDR5 WDR54 WDR7 WDR77 WDR82 WLS WNK1 WNT1 WNT5A WNT8B WRNIP1 WTAP XPC XPNPEP1 XPO1 XPO5 XPO7 XPOT XRCC1 XRCC5 XRCC6 XRN2 YARS1 YBX1 YKT6 YLPM1 YTHDC1 YTHDF1 YTHDF2 YTHDF3 YWHAB YWHAE YWHAG YWHAH YWHAQ YWHAZ ZC2HC1A ZC3H14 ZCCHC3 ZFR ZMPSTE24 ZNF207 ZNF326 ZNF346 ZNF428 ZNF512 ZNF638 ZNF706 ZW10 ZYX

Column: pnas.2503342122.sd01.xlsx-ubiquitin_associated_proteins-Unnamed_1
Genes (42): ADRM1 ARIH1 BRCC3 CDC34 FAU HUWE1 IRF2BPL NEDD4L NEDD8-MDP1 NUCKS1 OTUB1 RNF2 RPS27A SUMO2 TRIM33 UBA1 UBA2 UBA6 UBAP2L UBE2I UBE2L3 UBE2N UBE2O UBE2V1 UBE2V2 UBL5 UBLCP1 UCHL1 UCHL3 UCHL5 UFD1 UQCRC2 USP10 USP11 USP14 USP24 USP39 USP47 USP5 USP7 USP9X VCPIP1

Column: pnas.2503342122.sd01.xlsx-Data_related_to_figure_5A-Unnamed_1
Genes (353): ABRACL ACAA2 ACADM ACIN1 ACOX1 AFG3L2 AGL AHSA1 AIFM1 AIMP1 AK2 AKAP8L ALB ALDH1A1 ALDH1B1 ANK3 ANXA1 ARFGAP3 ARID1A ARL2 ARL6IP5 ARL8B ASMTL ATOX1 ATP1B3 ATP5IF1 ATP6V0D1 ATP6V1F BCAP31 BLVRA BRIX1 BTBD17 CALB2 CALML5 CAP2 CCAR2 CDC34 CDK5RAP3 CHAMP1 CHKB CHN1 CLU CNBP CNN2 COL18A1 COL26A1 COL2A1 COMMD9 COPS3 COX5A COXFA4 CPE CPSF2 CPT2 CRABP1 CRABP2 CRISPLD1 CRKL CRTAP CRYAB CRYL1 CRYM CSNK2B CSRP2 CUL4B CYRIB DBT DDX23 DDX46 DERA DHTKD1 DIS3L2 DKC1 DNAJC11 DNAJC9 DNMT1 DNMT3A DPP4 DPP7 DRG1 DUT ECHS1 EEF1B2 EFHD2 EIF2A EIF3F EIF3G EIF3H EIF3J EIF3K EIF3M EIF4E EIF5 ELAVL4 EML1 EML4 ENY2 EPHX2 EPM2AIP1 FAF2 FBN2 FEN1 FGFBP3 FLOT1 FMR1 FTH1 FTL FXR1 G3BP1 GALK1 GATD1 GNPDA1 GOLGA2 GPD2 GSN GSS GSTM2 GSTP1 GTF2F2 GYS1 H2AX HDAC2 HDAC6 HEBP1 HIBADH HINT2 HMGA1 HMGN1 HMGN4 HNRNPR HPRT1 HSD17B8 HSPG2 IMPA1 INPPL1 KIF1A KLC2 KLC4 LAMC1 LAMTOR3 LAMTOR5 LAP3 LBR LGALS3BP LIG3 LIPT2 LMAN1 LMAN2L LRRC59 LSM5 MAP1LC3A MAP4 MARCKSL1 MCM3 MCM4 MCM5 MCM6 MCM7 MDK MEPCE MFAP2 MFGE8 MKRN2 MMS19 MPI MPST MRPL12 MRPS23 MSI2 MT-CO2 MTAP MTCH2 MYG1 NBAS NBEA NDUFA13 NDUFA2 NDUFA5 NDUFB10 NDUFB3 NDUFS4 NDUFS6 NDUFV1 NECAB2 NEO1 NFS1 NFYC NGLY1 NHP2 NIT1 NLN NRBP1 NT5DC2 NUDT5 NUP133 NUP160 NUP210 NUP214 NUP50 NXF1 OCIAD1 OSTC PA2G4 PALLD PALM PAPSS1 PBXIP1 PC PCCA PCNA PDAP1 PDCD10 PDHB PDXDC1 PFN2 PGAM5 PGLS PHIP PITHD1 PLD3 PLIN3 PLOD1 PLS3 PML PNPT1 POLR2C POLR2E POLR2H PPA2 PPIL4 PPM1A PPP4R2 PPP4R3A PRDX6 PRPF19 PRPS2 PRPSAP1 PRRC2C PRXL2A PSMA7 PSMB2 PTGES3L-AARSD1 PTK7 PTPN1 PXDN QARS1 QPRT RAB35 RAB3GAP1 RAB5A RAD23B RBBP4 RBM10 RBP1 RCN1 RFC1 RFC2 RFC4 RNMT RPA2 RPA3 RPL10 RPL19 RPL21 RPL24 RPL27A RPL35A RPLP1 RPRD1A RPRD1B RPS13 RPS29 RRAS2 RSU1 RTCA S100A8 S100A9 SAT2 SDHA SEC23IP SEH1L SERPINB6 SERPINB9 SF3A2 SF3B2 SH3BGRL3 SKP1 SLC25A24 SLC2A1 SLC3A2 SLIRP SMAD2 SMARCC1 SMARCC2 SMC4 SMS SNCA SNRPD3 SNX5 SNX6 SOD2 SRP72 SRPRB STXBP3 SUCLG1 SUCLG2 SUMO2 SUPT6H TACO1 TAOK1 THOC6 THYN1 TIA1 TJP1 TM9SF2 TMED1 TMED5 TMEM245 TMEM263 TOMM5 TPP1 TPP2 TPRKB TRIM24 TRMT112 TRNT1 TSTD1 TUBA1C TUBB8 TUSC3 TXNDC5 TXNRD1 UBA3 UBE2V2 UBTF UPF1 USP10 VAC14 VAT1L WARS1 WBP2 WDFY1 WDR77 WLS WNK1 WNT1 WNT5A WNT8B XPO5 XRN2 YTHDF1 YTHDF3 ZNF326

Column: pnas.2503342122.sd01.xlsx-Data_related_to_figure_5A-Unnamed_2
Genes (405): AARS1 ABCF3 ABHD16A ABLIM1 ACAD11 ACOX1 ACTL6B ACTN1 ACTN4 ADAMTS10 ADAMTS2 ALDH2 AMPD3 AP1AR AP1B1 AP2S1 AP3D1 APLF ARHGAP29 ARHGEF1 ARHGEF7 ATN1 ATP12A ATP1A1 ATP1B1 ATP2A2 ATP5ME ATP5MG ATP6V1A ATXN10 B4GALT5 BAG3 BNIPL BRI3 C5 CAD CAMSAP1 CAND1 CAPZA1 CASC3 CBR1 CCAR1 CCDC136 CCDC18 CCDC30 CD63 CDC50A CDK11B CDK17 CDK2 CDKN2AIP CEP85 CFAP119 CHERP CISD1 CISD2 CLASP2 CNBP CNN2 COBLL1 COL18A1 COL4A1 COL5A3 COL8A1 COMMD2 COPB2 CORO1C CPB1 CPSF6 CRBN CROT CRTC2 CRYAB CSPG4 CUTA CWF19L1 CYP20A1 DBF4 DDX25 DDX51 DHX36 DIP2B DLG1 DNAJC10 DNAJC7 DNMT1 DOCK11 DOCK3 DOCK5 DYNC1LI1 DYRK1A EAPP ECH1 EDC3 EDC4 EIF2D EIF4G1 EIF4G2 ELFN2 ELMO2 ELP1 ELP3 EMC1 EPB41L2 ERAL1 ERF ERLIN2 ESD EXOC1 EXOC2 EXOC3L4 EXOC4 EXOSC1 EXOSC10 EXOSC2 EXOSC9 F2 FABP5 FAM110A FAM184B FAM193A FAM76A FASN FBLL1 FHL1 FILIP1L FIP1L1 FKBP8 FNBP1L GALNT2 GEM GEMIN4 GIT1 GLI3 GLRX3 GOLGA4 GOLIM4 GORAB GOT2 GPC1 GPC5 GPX4 GRWD1 GTPBP4 GTSE1 H1-1 HABP4 HBS1L HCFC1 HEATR5B HECTD4 HELZ HIP1 HMCES HMGCR HNRNPC HNRNPR HOMER3 HP1BP3 HSD17B11 HSPA14 IFI35 IFITM2 IFT57 IL33R ILK IPO4 IPO7 IRS1 IRS2 IST1 ITCH ITK KANK2 KCMF1 KCNAB2 KDM4A KIF23 KIF4A KIFC1 KLC2 KLHL22 KRAS L3MBTL3 LARS1 LBR LGALS1 LIG1 LIPT2 LMF2 LOXL4 LRCH4 LTBP1 LTF LTN1 LUC7L3 MAB21L3 MAN1B1 MAP3K20 MAP4K4 MAPK3 MARCKS MARS1 MAST4 MCM4 MGP MIA3 MICALL2 MICU1 MITD1 MOBP MOCS1 MOGS MORF4L2 MPHOSPH9 MRPL1 MRRF MRTFA MTCH1 MTHFD1L MTRF1 MYADM MYH7 MYO10 NAA16 NAA30 NAA35 NARS1 NBEAL2 NCOR2 NDUFA13 NDUFA2 NDUFB9 NDUFS1 NDUFS2 NDUFS7 NEB NEDD1 NELFA NFXL1 NIPSNAP2 NKX3-1 NLRP14 NMD3 NOP2 NQO1 NR2F1 NSUN4 NUDT18 NUDT21 NUP153 NXF1 OCIAD2 OGFOD3 PACC1 PACS1 PAICS PAK1IP1 PARD6A PARP12 PARP14 PAX6 PBXIP1 PCDHB9 PCM1 PDIA3 PDLIM2 PDS5A PDS5B PEG10 PELP1 PEX11B PGK1 PIH1D1 PIP4P1 PLAT PLK1 PMM1 PNPLA6 POGLUT1 POLA1 POLR1A POLR2A PPP1R16B PRDX4 PRKCI PRNP PRRC2B PRSS1 PSMA6 PSMB5 PSPC1 PTGES2 PTN RAB11FIP1 RAB11FIP5 RACGAP1 RAD50 RAE1 RANBP2 RAP1A RAPH1 RASAL2 RDH13 RFC4 RFC5 RGS2 RIGI RIN1 RIPOR1 RNF166 RPL22L1 RUVBL2 S100A6 SAMD4A SAMHD1 SAV1 SCAF8 SCAP SCAPER SCD5 SEC31A SEC31B SEC62 SELENBP1 SENP7 SEPTIN3 SERPINC1 SERPINF1 SETD3 SF3A1 SF3B3 SGO1 SH3GL2 SH3PXD2A SLAIN2 SLC16A1 SLC25A32 SLC29A1 SLC7A3 SMC1A SMG8 SMURF1 SNTB2 SNW1 SPAST SREBF2 SRGAP3 SRPK2 SRSF7 STAT1 STEAP3 STK3 STRAP STT3B SUCLG2 SWAP70 TAB2 TANC1 TAOK3 TBC1D5 TBX15 TCEA1 TCEAL1 TFEB TGM1 THEM6 TMF1 TMTC3 TNS2 TPI1 TPRN TRIM25 TRIM28 TRIM32 TRIM33 TSC2 TTF2 TUBGCP4 TXLNG UBA1 UBR4 UPF2 USP4 USP9X VARS1 VDAC2 VPS4A VPS50 VRK1 VTI1B WDR37 WDR6 WLS WNK1 XRCC1 XRCC5 XRCC6 YARS2 YIF1A YWHAG YWHAZ ZCCHC24 ZFYVE27 ZNF598

Column: pnas.2503342122.sd01.xlsx-Data_related_to_figure_5A-Unnamed_3
Genes (1133): AADAT AARS2 AASS ABAT ABCA9 ABCB10 ABCB6 ABCB7 ABCB8 ABCD1 ABCD2 ABCD3 ABHD10 ABHD11 ACAA1 ACAA2 ACACA ACACB ACAD10 ACAD11 ACAD8 ACAD9 ACADL ACADM ACADS ACADSB ACADVL ACAT1 ACCS ACLY ACO2 ACOD1 ACOT11 ACOT13 ACOT2 ACOT7 ACOT9 ACP6 ACSF2 ACSF3 ACSL1 ACSL6 ACSM1 ACSM2A ACSM2B ACSM3 ACSM4 ACSM5 ACSS1 ACSS3 ADCK1 ADCK2 ADCK5 ADCY10 ADHFE1 AFG1L AFG3L2 AGK AGMAT AGPAT4 AGPAT5 AGXT AGXT2 AHCYL1 AIFM1 AIFM2 AIFM3 AK2 AK3 AK4 AKAP1 AKAP10 AKR1B10 AKR7A2 ALAS1 ALAS2 ALDH18A1 ALDH1B1 ALDH1L1 ALDH1L2 ALDH2 ALDH3A2 ALDH4A1 ALDH5A1 ALDH6A1 ALDH7A1 ALDH9A1 ALKBH1 ALKBH7 AMACR AMT ANGEL2 ANTKMT APEX1 APOO APOOL ARF5 ARG2 ARL2 ARMC10 ARMCX1 ARMCX2 ARMCX3 ARMCX6 ASPNAT ATAD1 ATAD3A ATAD3B ATP23 ATP5F1A ATP5F1B ATP5F1C ATP5F1D ATP5F1E ATP5IF1 ATP5MC1 ATP5MC2 ATP5MC3 ATP5ME ATP5MF ATP5MF-PTCD1 ATP5MG ATP5MJ ATP5MK ATP5PB ATP5PD ATP5PF ATP5PO ATPAF1 ATPAF2 ATPSCKMT AUH AURKAIP1 BAD BAK1 BAX BBC3 BCAT2 BCKDHA BCKDHB BCKDK BCL2 BCL2A1 BCL2L1 BCL2L10 BCL2L11 BCL2L13 BCL2L2 BCO2 BCS1L BDH1 BID BIK BLOC1S1 BNIP3 BNIP3L BOK BOLA1 BOLA3 BPHL C15orf61 C1QBP C2orf69 C5orf63 C6orf136 C8orf82 CA5A CA5B CARS2 CASP3 CASP8 CASP9 CAT CBR3 CBR4 CCDC127 CCDC51 CCDC90B CDK5RAP1 CEP89 CHCHD1 CHCHD10 CHCHD2 CHCHD3 CHCHD4 CHCHD5 CHCHD6 CHCHD7 CHDH CHPT1 CISD1 CISD3 CKMT1A CKMT1B CKMT2 CLPB CLPP CLPX CLYBL CMC1 CMC2 CMC4 CMPK2 COA1 COA3 COA4 COA5 COA6 COA7 COA8 COASY COMT COMTD1 COQ10A COQ10B COQ2 COQ3 COQ4 COQ5 COQ6 COQ7 COQ8A COQ8B COQ9 COX10 COX11 COX14 COX15 COX16 COX17 COX18 COX19 COX20 COX4I1 COX4I2 COX5A COX5B COX6A1 COX6A2 COX6B1 COX6B2 COX6C COX7A1 COX7A2 COX7A2L COX7B COX7B2 COX7C COX8A COX8C COXFA4 COXFA4L3 CPOX CPS1 CPT1A CPT1B CPT1C CPT2 CRAT CRLS1 CROT CRY1 CRYZ CS CSKMT CYB5B CYB5R3 CYC1 CYCS CYP11A1 CYP11B1 CYP11B2 CYP24A1 CYP27A1 CYP27B1 D2HGDH DAP3 DARS2 DBI DBT DCAKD DCXR DDX28 DECR1 DELE1 DGLUCY DGUOK DHODH DHRS1 DHRS2 DHRS4 DHRS7B DHTKD1 DHX30 DIABLO DLAT DLD DLST DMAC1 DMAC2 DMAC2L DMGDH DMPK DNA2 DNAJA3 DNAJC11 DNAJC15 DNAJC19 DNAJC28 DNAJC30 DNAJC4 DNLZ DNM1L DTYMK DUS2 DUT EARS2 ECH1 ECHDC1 ECHDC2 ECHDC3 ECHS1 ECI1 ECI2 ECSIT EFHD1 EHHADH ELAC2 ENDOG EPHX2 ERAL1 ETFA ETFB ETFBKMT ETFDH ETFRF1 ETHE1 EXD2 EXOG FABP1 FAHD1 FAHD2A FAM162A FAM185A FARS2 FASN FASTK FASTKD1 FASTKD2 FASTKD3 FASTKD4 FASTKD5 FBXL4 FDPS FDX1 FDX2 FDXR FECH FH FHIT FIS1 FKBP10 FKBP8 FLAD1 FMC1 FOXRED1 FPGS FTH1 FTMT FUNDC1 FUNDC2 FXN GADD45GIP1 GARS1 GATB GATC GATD3 GATM GCAT GCDH GCSH GDAP1 GFER GFM1 GFM2 GHITM GLDC GLOD4 GLRX2 GLRX5 GLS GLS2 GLUD1 GLUD2 GLYAT GLYCTK GOLPH3 GOT2 GPAM GPAT2 GPD2 GPT2 GPX1 GPX4 GRHPR GRPEL1 GRPEL2 GRSF1 GSR GSTK1 GSTZ1 GTPBP10 GTPBP3 GTPBP6 GUF1 GUK1 HADH HADHA HADHB HAGH HAO2 HARS2 HCCS HDHD3 HDHD5 HEBP1 HEMK1 HIBADH HIBCH HIGD1A HIGD2A HINT1 HINT2 HINT3 HMGCL HMGCS2 HOGA1 HPDL HSCB HSD17B10 HSD17B4 HSD17B8 HSDL1 HSDL2 HSPA9 HSPD1 HSPE1 HTATIP2 HTD2 HTRA2 IARS2 IBA57 IDE IDH2 IDH3A IDH3B IDH3G IDI1 IFI27 IMMP1L IMMP2L IMMT ISCA1 ISCA2 ISCU ISOC2 IVD KARS1 KGD4 KMO KYAT3 L2HGDH LACTB LACTB2 LAP3 LARS2 LDHAL6B LDHB LDHD LETM1 LETM2 LETMD1 LIAS LIG3 LIPT1 LIPT2 LONP1 LRPPRC LYPLA1 LYPLAL1 LYRM1 LYRM2 LYRM4 LYRM7 LYRM9 MACROD1 MAIP1 MALSU1 MAOA MAOB MARCHF5 MARS2 MAVS MCAT MCCC1 MCCC2 MCCD1 MCEE MCL1 MCRIP2 MCU MCUB MCUR1 MDH2 ME2 ME3 MECR METAP1D METTL15 METTL17 METTL4 METTL5 METTL8 MFF MFN1 MFN2 MGARP MGME1 MGST1 MGST3 MICOS10 MICOS13 MICU1 MICU2 MICU3 MIEF1 MIEF2 MIGA1 MIGA2 MIMS1 MIMS2 MIPEP MISO1 MIX23 MLYCD MMAA MMAB MMADHC MMUT MOCS1 MPC1 MPC1L MPC2 MPST MPV17 MPV17L MPV17L2 MRM1 MRM2 MRM3 MRPL1 MRPL10 MRPL11 MRPL12 MRPL13 MRPL14 MRPL15 MRPL16 MRPL17 MRPL18 MRPL19 MRPL2 MRPL20 MRPL21 MRPL22 MRPL23 MRPL24 MRPL27 MRPL28 MRPL3 MRPL30 MRPL32 MRPL33 MRPL34 MRPL35 MRPL36 MRPL37 MRPL38 MRPL39 MRPL4 MRPL40 MRPL41 MRPL42 MRPL43 MRPL44 MRPL45 MRPL46 MRPL47 MRPL48 MRPL49 MRPL50 MRPL51 MRPL52 MRPL53 MRPL54 MRPL55 MRPL57 MRPL58 MRPL9 MRPS10 MRPS11 MRPS12 MRPS14 MRPS15 MRPS16 MRPS17 MRPS18A MRPS18B MRPS18C MRPS2 MRPS21 MRPS22 MRPS23 MRPS24 MRPS25 MRPS26 MRPS27 MRPS28 MRPS30 MRPS31 MRPS33 MRPS34 MRPS35 MRPS5 MRPS6 MRPS7 MRPS9 MRRF MRS2 MSRA MSRB2 MSRB3 MT-ATP6 MT-ATP8 MT-CO1 MT-CO2 MT-CO3 MT-CYB MT-ND1 MT-ND2 MT-ND3 MT-ND4 MT-ND4L MT-ND5 MT-ND6 MTARC1 MTARC2 MTCH1 MTCH2 MTERF1 MTERF2 MTERF3 MTERF4 MTFMT MTFP1 MTFR1 MTFR1L MTFR2 MTG1 MTG2 MTHFD1L MTHFD2 MTHFD2L MTHFS MTIF2 MTIF3 MTO1 MTPAP MTRES1 MTRF1 MTRF1L MTRFR MTX1 MTX2 MTX3 MUL1 MUTYH MYG1 MYO19 NADK2 NAGS NARS2 NAXD NAXE NBR1 NDUFA1 NDUFA10 NDUFA11 NDUFA12 NDUFA13 NDUFA2 NDUFA3 NDUFA5 NDUFA6 NDUFA7 NDUFA8 NDUFA9 NDUFAB1 NDUFAF1 NDUFAF2 NDUFAF3 NDUFAF4 NDUFAF5 NDUFAF6 NDUFAF7 NDUFAF8 NDUFB1 NDUFB10 NDUFB11 NDUFB2 NDUFB3 NDUFB4 NDUFB5 NDUFB6 NDUFB7 NDUFB8 NDUFB9 NDUFC1 NDUFC2 NDUFS1 NDUFS2 NDUFS3 NDUFS4 NDUFS5 NDUFS6 NDUFS7 NDUFS8 NDUFV1 NDUFV2 NDUFV3 NEU4 NFS1 NFU1 NGRN NIF3L1 NIPSNAP1 NIPSNAP2 NIPSNAP3A NIPSNAP3B NIT1 NIT2 NLN NLRX1 NME3 NME4 NME6 NMNAT3 NNT NOA1 NOCT NRDC NSUN2 NSUN3 NSUN4 NT5DC2 NT5DC3 NT5M NTHL1 NUBPL NUDT13 NUDT19 NUDT2 NUDT5 NUDT6 NUDT8 NUDT9 OAT OCIAD1 OCIAD2 OGDH OGDHL OGG1 OMA1 OPA1 OPA3 OSBPL1A OSGEPL1 OTC OXA1L OXCT1 OXCT2 OXLD1 OXNAD1 OXR1 OXSM PABPC5 PAICS PAM16 PANK2 PARK7 PARL PARS2 PC PCBD2 PCCA PCCB PCK2 PDE12 PDE2A PDF PDHA1 PDHA2 PDHB PDHX PDK1 PDK2 PDK3 PDK4 PDP1 PDP2 PDPR PDSS1 PDSS2 PET100 PET117 PEX11B PGAM5 PGS1 PHB1 PHB2 PHYH PICK1 PIF1 PIGBOS1 PINK1 PISD PITRM1 PLD6 PLGRKT PLPBP PLSCR3 PMAIP1 PMPCA PMPCB PNKD PNPLA8 PNPO PNPT1 POLB POLDIP2 POLG POLG2 POLQ POLRMT PPA2 PPIF PPM1K PPOX PPTC7 PRDX2 PRDX3 PRDX4 PRDX5 PRDX6 PRELID1 PRELID2 PRELID3A PRELID3B PREPL PRIMPOL PRKACA PRKN PRODH PRODH2 PRORP PRSS35 PRXL2A PTCD1 PTCD2 PTCD3 PTGES2 PTGR3 PTPMT1 PTRH1 PTRH2 PUS1 PUSL1 PXMP2 PXMP4 PYCR1 PYCR2 PYURF QDPR QRSL1 QTRT1 RAB24 RAB5IF RARS2 RBFA RCC1L RDH13 RDH14 RECQL4 REXO2 RFK RHOT1 RHOT2 RIDA RMDN1 RMDN3 RMND1 RNASEH1 ROMO1 RPIA RPUSD3 RPUSD4 RSAD1 RTL10 RTN4IP1 SAMM50 SARDH SARS2 SCO1 SCO2 SCP2 SDHA SDHAF1 SDHAF2 SDHAF3 SDHAF4 SDHB SDHC SDHD SDR39U1 SDSL SELENOO SEPTIN4 SERAC1 SERHL2 SETD9 SFXN1 SFXN2 SFXN3 SFXN4 SFXN5 SHMT2 SIRT3 SIRT4 SIRT5 SLC25A1 SLC25A10 SLC25A11 SLC25A12 SLC25A13 SLC25A14 SLC25A15 SLC25A16 SLC25A18 SLC25A19 SLC25A20 SLC25A21 SLC25A22 SLC25A23 SLC25A24 SLC25A25 SLC25A26 SLC25A27 SLC25A28 SLC25A29 SLC25A3 SLC25A30 SLC25A31 SLC25A32 SLC25A33 SLC25A34 SLC25A35 SLC25A36 SLC25A37 SLC25A38 SLC25A39 SLC25A4 SLC25A40 SLC25A41 SLC25A42 SLC25A43 SLC25A44 SLC25A45 SLC25A46 SLC25A47 SLC25A48 SLC25A5 SLC25A51 SLC25A52 SLC25A53 SLC25A6 SLC30A9 SLC8B1 SLIRP SMDT1 SMIM20 SMIM8 SNAP29 SND1 SOD1 SOD2 SPATA19 SPATA20 SPG7 SPHK2 SPHKAP SPIRE1 SPR SPRYD4 SPTLC2 SQOR SSBP1 STAR STARD7 STOM STOML2 STX17 STYXL1 SUCLA2 SUCLG1 SUCLG2 SUGCT SUOX SUPV3L1 SURF1 SYNJ2BP TACO1 TAMM41 TARS2 TCAIM TDRKH TEFM TFAM TFB1M TFB2M THEM4 THEM5 THG1L THNSL1 TIMCC TIMM10 TIMM10B TIMM13 TIMM17A TIMM17B TIMM21 TIMM22 TIMM23 TIMM29 TIMM44 TIMM50 TIMM8A TIMM8B TIMM9 TIMMDC1 TK2 TMEM11 TMEM126A TMEM126B TMEM143 TMEM14C TMEM177 TMEM186 TMEM205 TMEM65 TMEM70 TMLHE TOMM20 TOMM20L TOMM22 TOMM34 TOMM40 TOMM40L TOMM5 TOMM6 TOMM7 TOMM70 TOP1MT TOP3A TRAP1 TRIAP1 TRIT1 TRMT1 TRMT10C TRMT2B TRMT5 TRMT61B TRMU TRNT1 TRUB2 TSFM TSPO TST TSTD1 TTC19 TUFM TWNK TXN2 TXNRD1 TXNRD2 UCP1 UCP2 UCP3 UNG UQCC1 UQCC2 UQCC3 UQCC4 UQCR10 UQCR11 UQCRB UQCRC1 UQCRC2 UQCRFS1 UQCRH UQCRQ USP30 VARS2 VDAC1 VDAC2 VDAC3 VPS13D VWA8 WARS2 XPNPEP3 YARS2 YBEY YME1L1 YRDC
